Gene lists read by software from the paper's tables and supplementary files (Rummagene). Names were converted to human gene symbols, whatever the organism studied; row order is not kept.

Genes (454): AAMDC, ACOT9, ACTB, ACTBL2, ACTC1, ACTN1, ACTN4, ACTR1B, AHNAK, AHSG, AIFM1, AIMP1, ALDOA, ANKFY1, ANXA2, ANXA5, ARAP1, ARF4, ARHGEF35, ARHGEF5, ARL6IP4, ARPC1B, ARPC2, ARPC3, ARPC5, ARPC5L, ATP2A2, ATP5F1A, BAG2, BAG3, BCLAF1, BLOC1S2, CALM2, CALU, CAMSAP3, CAP1, CAP2, CAPZA1, CAPZA2, CAPZB, CBL, CBLB, CBX3, CCT2, CCT3, CCT4, CCT5, CCT6A, CCT7, CCT8, CDC37, CDK1, CEP70, CFL1, CHTOP, CIRBP, CLCC1, CLNS1A, CLTC, CMBL, CNN2, CNN3, COPRS, CSTB, CTNNA1, CTNND1, CTSZ, CTTN, DBT, DCTN1, DDX39B, DDX3X, DDX5, DDX6, DLAT, DNAJA1, DNAJA2, DNAJB11, DNAJC10, DNM2, DOCK4, DPP7, DSG2, DYNC1LI2, DYNLL2, EEF1A1, EEF1B2, EEF1D, EEF1G, EFHD2, EGFR, EIF3A, EIF3B, EIF3CL, EIF3E, EIF3G, EIF3H, EIF3I, EIF4B, EIF5, EIF5A, ENO1, EPB41L1, ERBB2, ERH, ERRFI1, EWSR1, EXOSC6, EZR, FAM120A, FASN, FLNA, FLNB, FOXP4, FXR1, G3BP1, G3BP2, GAB1, GAPDH, GAR1, GAREM1, GLOD4, GRB2, GRB7, GSTM3, GTF2I, H1-0, H1-4, H1-5, H2AC6, H2AJ, H2AX, H2AZ1, H2BC17, H2BC18, HDAC2, HNRNPA0, HNRNPA2B1, HNRNPA3, HNRNPAB, HNRNPC, HNRNPD, HNRNPDL, HNRNPF, HNRNPH2, HNRNPK, HNRNPL, HNRNPM, HNRNPR, HNRNPU, HNRNPUL1, HSP90AA1, HSP90AB1, HSPA5, HSPA8, HSPA9, HSPB1, HSPD1, HSPH1, HUNK, ILF2, ILF3, IPO8, IRF6, ISG15, IVNS1ABP, JAK1, KARS1, KATNB1, KHDRBS1, KRT1, KRT10, KRT13, KRT15, KRT16, KRT17, KRT18, KRT2, KRT23, KRT5, KRT6A, KRT6B, KRT7, KRT75, KRT8, KRT81, KRT85, KRT9, LASP1, LGALS1, LGALS3, LGALS3BP, LIMA1, LMNA, LMNB1, LMO7, LSM14A, LTBP1, MAP3K7, MAP4, MARCKS, MDH2, METTL26, MGA, MIF, MOB1B, MOB2, MTA2, MVP, MYCBP, MYH9, MYO1B, MYO5B, MYO6, NACA, NONO, NOP10, NPM1, NT5C2, NUCB1, NUCLEOLIN, NUFIP2, OAT, OBI1, ODR4, OGT, P4HB, PABPC1, PABPC4, PABPN1, PCBP1, PFKFB2, PFKFB3, PFN1, PGAM5, PHB1, PHF5A, PHGDH, PIBF1, PIK3R1, PKM, PLEC, PLPBP, PPHLN1, PPIA, PPM1A, PPM1B, PRDX1, PRDX2, PRDX5, PRDX6, PRMT1, PRMT5, PRPF31, PSMA1, PSMA2, PSMA4, PSMA7, PSMB1, PSMB4, PSMB6, PSMC1, PSMC2, PSMC3, PSMC4, PSMC5, PSMC6, PSMD1, PSMD11, PSMD12, PSMD13, PSMD14, PSMD2, PSMD3, PSMD4, PSMD6, PSMD7, PSPC1, PTBP1, PTPN11, PTPRA, PTPRE, PTS, RAN, RBBP7, RBM10, RBM3, RBMX, RCN2, REST, RING1, RIOK1, RP9, RPL10, RPL10A, RPL11, RPL12, RPL13, RPL14, RPL15, RPL19, RPL21, RPL22, RPL23, RPL24, RPL26L1, RPL27, RPL27A, RPL28, RPL29, RPL30, RPL31, RPL32, RPL34, RPL35, RPL36, RPL37A, RPL38, RPL39, RPL5, RPL6, RPL7, RPL7A, RPL8, RPLP0, RPLP1, RPLP2, RPS10, RPS11, RPS12, RPS13, RPS14, RPS15, RPS15A, RPS16, RPS17, RPS18, RPS19, RPS2, RPS20, RPS23, RPS24, RPS25, RPS26, RPS27, RPS27A, RPS28, RPS29, RPS3, RPS3A, RPS4X, RPS6, RPS7, RPS8, RPS9, RPSA, S100A11, S100A16, S100A6, S100A8, S100A9, SERBP1, SET, SF1, SF3B5, SFN, SFPQ, SHC1, SHROOM3, SLAIN2, SLC25A1, SLC25A5, SLC25A6, SNAP29, SNRPB, SNRPD1, SNRPD2, SNRPD3, SNRPF, SOS1, SOS2, SPIN1, SPIN2A, SPINDOC, SPTAN1, SPTBN1, SRP14, SRP9, SRRM2, SRSF3, SSB, SSR4, STAT3, STAU1, STK38, STK38L, STOM, STOML2, SUB1, SYNCRIP, TAB1, TAB3, TAF4, TAGLN2, TCP1, TECR, TET2, THBS1, THRAP3, TJP2, TMEM263, TMOD3, TMPO, TNRC6B, TP63, TP73, TPM1, TRIM21, TRIM28, TRIP13, TRIP6, TTN, TUBA1B, TUBA1C, TUBA4A, TUBB, TUBB2A, TUBB4A, TUBB4B, TUBB6, TUFM, TXN, UBL5, USP15, VAPA, VAPB, VARS1, VCP, VIM, WDR26, WDR77, WIPF2, XPO1, YARS1, YBX1, YWHAB, YWHAE, YWHAG, YWHAH, YWHAQ, YWHAZ, ZCCHC17, ZNF185, ZYX
Column: 41598_2017_11876_MOESM1_ESM.xlsx-GRB2_NoTreatment-GENE
Caption: subtraction with the SAINT algorithm using 3xFLAG-GFP as a control (Fig. 1c, Supplementary Table **S1**)  Dataset 1

Genes (366): AAMDC, ACTB, ACTBL2, ACTN4, ACTR1A, AHNAK, AHSG, ALYREF, AP2A1, AP2M1, APH1A, ARF4, ARHGEF5, ARPC1B, ARPC3, BAZ1A, BCLAF1, BCR, BLOC1S2, C18orf63, CALM2, CAMSAP3, CAP1, CAPZA1, CAPZA2, CAPZB, CAV1, CBLB, CCT2, CCT3, CCT5, CCT6A, CCT7, CCT8, CDC37, CDK1, CENPV, CFL1, CHTOP, CIRBP, CLCC1, CLNS1A, CLTC, CNN2, COL14A1, COPRS, COXFA4L3, CTSZ, CTTN, DCST1, DDR1, DMAP1, DNAJA2, DNM2, DPP7, EEF1A1, EEF1B2, EEF1D, EEF1E1, EEF1G, EFCAB13, EFHD2, EGFR, EIF3CL, EIF3E, EIF3I, EIF4B, EIF5, EIF5A, ERBB2, ERH, EWSR1, FAM120A, FASN, FAU, FBL, FGD6, FLNA, FLNB, FOXP4, FRS2, G3BP2, GAB1, GAB2, GAPDH, GAR1, GAREM1, GLOD4, GRB2, GRB7, GSTM2, GTF2I, H1-0, H1-10, H1-2, H1-5, H2AC1, H2AC6, H2AZ1, H2BC3, HDAC2, HINT1, HMGA1, HMGB2, HMGN1, HMGN2, HMGN3, HNRNPA0, HNRNPA2B1, HNRNPA3, HNRNPAB, HNRNPC, HNRNPH1, HNRNPH2, HNRNPK, HNRNPL, HNRNPU, HP1BP3, HSP90AA1, HSP90AB1, HSPA5, HSPA8, HSPA9, HSPB1, HSPD1, HUNK, IPO8, IRF6, IRS2, ITGAV, IVNS1ABP, JAK1, JARID2, KATNA1, KATNB1, KCNT1, KHDRBS1, KIAA1217, KRT1, KRT10, KRT14, KRT15, KRT17, KRT18, KRT5, KRT7, KRT8, KRT85, KRT86, LGALS1, LGALS3, LIMA1, LMNA, LMNB1, LMO7, LSM14A, LTBP1, MAP3K7, MCTS1, MDH2, MIF, MOB1A, MOB2, MPZL1, MT2A, MTMR14, MVP, MYCBP, MYH14, MYH9, MYL6, MYO1B, MYO1C, MYO6, NAP1L4, NBEAL1, NOL7, NOLC1, NONO, NOP10, NT5C2, NUCLEOLIN, OBI1, ODR4, OTUD4, P4HB, PABPC1, PABPC4, PCBP1, PCBP2, PCDHGA8, PEAK1, PFKFB2, PFKFB3, PFN1, PGAM5, PHB1, PHB2, PHF5A, PHGDH, PIK3CA, PIK3CB, PIK3R1, PIK3R2, PIK3R3, PKM, PPHLN1, PPM1A, PPM1B, PRDX1, PRDX5, PRDX6, PRKCD, PRMT5, PRPF31, PSMA1, PSMA4, PSMB1, PSMB4, PSMB6, PSMC2, PSMC4, PSMD1, PSMD2, PSMD4, PSMD6, PSPC1, PSTPIP2, PTPN11, PTPN12, PTPN18, PTPN6, PTPRE, PTPRH, PTS, RANBP10, RAPGEF1, RBMX, RCC1, RDX, REST, RHBDL3, RIOK1, RPL10, RPL10A, RPL11, RPL12, RPL13, RPL14, RPL21, RPL22, RPL23, RPL23A, RPL24, RPL27A, RPL28, RPL29, RPL30, RPL34, RPL35, RPL36, RPL36A, RPL37A, RPL38, RPL39, RPL5, RPL6, RPL7A, RPL8, RPLP0, RPLP1, RPLP2, RPS11, RPS12, RPS14, RPS16, RPS18, RPS19, RPS2, RPS20, RPS23, RPS24, RPS25, RPS26, RPS27A, RPS29, RPS3, RPS3A, RPS4X, RPS6, RPS9, RPSA2, S100A16, S100A6, S100A8, S100A9, SERBP1, SFN, SFPQ, SHC1, SHROOM3, SIRPA, SLAIN2, SLC25A3, SLC25A5, SLC25A6, SNRPD1, SNRPD2, SNRPD3, SNRPN, SNU13, SNX18, SOS1, SOS2, SPIN1, SPIN2A, SPINDOC, SPTAN1, SPTBN1, STAP2, STK38L, STOM, SUB1, SYNCRIP, TAB1, TAB3, TAF4, TAGLN2, TCP1, THOC1, THRAP3, TMEM263, TMOD3, TMPO, TP63, TP73, TPM3, TRIM21, TRIP13, TTBK2, TTN, TUBA1B, TUBA1C, TUBA4A, TUBB, TUBB4A, TUBB4B, TUFM, UBASH3B, VAPA, VAPB, VCP, VIM, VPS13A, WASL, WDR26, WDR77, WIPF2, YBX1, YBX3, YWHAB, YWHAE, YWHAG, YWHAQ, YWHAZ, ZYX
Column: 41598_2017_11876_MOESM1_ESM.xlsx-GRB2_PV-GENE
Caption: subtraction with the SAINT algorithm using 3xFLAG-GFP as a control (Fig. 1c, Supplementary Table **S1**)  Dataset 1

Paper: PMC5599542
